Source: Rummagene, which extracts columns of genes from supplementary tables. Genes are given as human symbols even where the study used another organism, and not in the table's order.

Genes (682): AASDH, ABCD3, ABCG2, ABHD12, ACBD6, ACO1, ACOT12, ACVR1C, ADAM22, ADAMTS17, ADAMTS6, ADAMTSL1, ADD1, ADGRB3, ADGRL3, ADGRV1, ADK, AFG1L, AFG2A, AGBL4, AGFG1, AGMO, AIG1, AK9, AKAP6, AKT3, ALDH9A1, AMFR, AMMECR1, ANK2, ANKHD1-EIF4EBP3, ANKRD36, ANKRD36B, ANKRD44, ANKRD55, ANKS1B, ANO10, ANO4, ANO6, ANTXR2, AP3B1, AP3S1, AP4E1, APBA1, APPL2, AR, ARB2A, ARFGEF2, ARHGAP12, ARHGAP15, ARHGAP24, ARHGAP42, ARMCX5-GPRASP2, ARSB, ASIC2, ATG10, ATG5, ATM, ATP10B, ATP8A2, ATP8B4, ATP9B, ATRNL1, B3GALT1, BAZ2B, BBOX1, BBS9, BBX, BCAS3, BDNF, BIRC2, BMPER, BMPR1B, BRAF, BRD7, BRMS1L, C14orf39, C2CD3, CACNA1C, CADM2, CADPS2, CAMSAP1, CAMTA1, CARS2, CASK, CATSPER3, CATSPERE, CCDC102B, CCDC148, CCDC171, CCDC175, CCDC181, CCDC66, CCDC7, CCDC90B, CCDC93, CCSER1, CD163, CD163L1, CD46, CDC42SE2, CDH8, CDK14, CDK17, CDYL, CENPL, CENPO, CENPP, CEP57, CEP83, CFAP44, CFAP70, CFHR3, CHM, CHRM3, CHST9, CLCN5, CLEC2D, CLVS1, CMYA5, CNMD, CNOT2, CNTLN, CNTN4, CNTN5, CNTNAP2, COG5, COL14A1, COL25A1, CPAMD8, CPD, CPED1, CPNE4, CPQ, CRB1, CRPPA, CRYBG3, CSMD2, CSMD3, CTNNA2, CTNNA3, CWC27, CYP3A5, DAZ2, DBT, DCC, DCDC1, DCDC2, DCTN4, DDHD1, DDX10, DDX60L, DEK, DENND1B, DEPDC1B, DGKI, DIAPH2, DIS3L2, DISC1, DLG2, DLGAP2, DMD, DMXL2, DNAAF11, DNAH12, DNAH14, DNAH7, DNAJC1, DNAJC10, DNM3, DOCK3, DOCK4, DPP10, DPP6, DPY19L2, DPYSL3, DSCAM, DTD1, DTNA, DYM, DYNC2H1, EAF2, ECT2L, EDA, EDIL3, EEA1, EEPD1, EGF, EIPR1, ELMO1, ELOVL6, ELP4, ENPP6, EPB41L4A, EPB41L5, EPHA3, EPHA6, EPHB1, EPM2A, EPS15, ERBB4, ERBIN, ESR1, EVC, EVC2, EVI5, EXOC4, EYS, FAM110B, FAM120B, FAM135A, FAM13A, FAM13B, FAM153A, FAM171A1, FAM185A, FAM227B, FAR2, FARSB, FAT3, FBXL2, FBXL7, FCHSD2, FDFT1, FERRY3, FGF12, FHIT, FLACC1, FNDC3A, FOCAD, FRAS1, FREM2, FREM3, FRK, FRMD3, FRMD4B, FRYL, FSTL4, FUT8, GABBR2, GABRA3, GALK2, GALNT13, GALNTL6, GAREM1, GARIN2, GDPD4, GFRAL, GHR, GNA14, GOLIM4, GPATCH2, GPC6, GPHN, GPR137B, GPR137C, GPR158, GRIA4, GRID2, GRIK2, GRIP1, GRM8, GSK3B, GSTCD, GXYLT1, HACE1, HCN1, HDAC9, HDDC2, HECTD2, HEXB, HFM1, HGSNAT, HMCN1, HPSE2, HS6ST3, IARS1, ICA1, ICA1L, IGF2BP3, IGSF11, IL1RAPL2, IMMP2L, IMPG2, INPP4B, INTU, IQCB1, IQCH, IQCJ, ITFG1, ITGA9, ITGAM, ITGB1, ITPR2, ITPRID1, KCND2, KCNH1, KCNH8, KCNIP4, KCNMB2, KCNQ5, KCTD8, KDM4C, KDM6A, KHDRBS2, KIAA0825, KIAA1217, KIAA1549L, KICS2, KIF16B, KIF6, KIF7, KIFAP3, KLHL20, KPNA1, LAMA2, LANCL3, LARGE1, LCORL, LDB2, LEKR1, LEPR, LHCGR, LHFPL3, LILRA2, LINGO2, LMO7, LPAR6, LPP, LPXN, LRBA, LRFN5, LRRC49, LRRC4C, LRRC69, LRRC7, LRRC9, LRRTM4, LSAMP, MAGI1, MAGI2, MAGI3, MAMDC2, MAMLD1, MAN2A1, MAOA, MAP3K7, MARCHF1, MARCHF3, MBD5, MBNL1, MBNL3, MBOAT2, MCC, MCCC2, MCTP1, MCUB, MDFIC, MDGA2, ME1, ME3, MECOM, MET, METTL15, MFSD6, MGAT4C, MID1, MINPP1, MIPEP, MKLN1, MMP16, MNAT1, MPP4, MREG, MROH9, MRPS28, MRPS5, MSH4, MTHFD2L, MTOR, MTX2, MYCBP2, MYO3B, MYO6, MYRIP, NAV2, NAV3, NBAS, NBEA, NCALD, NCAM1, NCKAP5, NDUFS4, NEBL, NEDD9, NEGR1, NEK11, NEK7, NELL2, NEXMIF, NHS, NKAIN2, NKAIN3, NLGN1, NLGN4Y, NMNAT3, NNT, NOD1, NOX4, NR3C2, NRG3, NRXN1, NRXN3, NSDHL, NSMCE2, NSUN3, NSUN6, NTM, NTN4, NUBPL, NUDCD3, NXPH1, OPA1, OPCML, OPRM1, OR2L13, OR51B5, OTOGL, OTUD7A, PACRG, PALM2AKAP2, PAPSS1, PARD3B, PARPBP, PCDH11Y, PCDH15, PCDH9, PCGF5, PCLO, PCNX1, PDE10A, PDE1C, PDE3B, PDE4B, PDE4D, PDE4DIP, PDGFD, PDS5B, PGAP1, PHIP, PHKA1, PHKB, PLCB1, PLCE1, PLCL1, PLCXD2, PLD5, PLEKHA8, POC1B, POC5, POLK, POLR3B, POT1, PPA2, PPFIA2, PPM1H, PPP1R1C, PPP1R9A, PRDM5, PREP, PRKACB, PRKCA, PRKD1, PRKG1, PRMT8, PROS1, PRRC2C, PRUNE2, PTPDC1, PTPN13, PTPRD, PTPRM, PTPRR, PTPRT, QSER1, RAB3C, RAB3IP, RABGAP1L, RABL3, RALGPS2, RALYL, RAP1GDS1, RARB, RASAL2, RB1, RBMS3, RFX3, RFX7, RGL1, RGS17, RGS6, RIC1, RICTOR, RIGI, RMDN2, RNF128, RNGTT, RNLS, ROBO1, ROBO2, RPA3, RPS6KA6, RSRC1, RXFP1, RYR3, SAMD3, SAMD9, SAMTOR, SCAMP1, SCFD1, SCFD2, SCHIP1, SCLT1, SCMH1, SCN11A, SCRN3, SDHAF3, SEMA3A, SENP6, SGCD, SH3BGRL, SH3BGRL2, SH3GL3, SHISA9, SLC15A2, SLC1A1, SLC22A24, SLC24A2, SLC25A13, SLC25A43, SLC27A6, SLC2A13, SLC30A7, SLC38A1, SLC38A6, SLC39A8, SLC39A9, SLC44A5, SLC9A9, SLC9C1, SMAP1, SMYD3, SNCAIP, SORCS3, SOX6, SPAG16, SPAG17, SPAG6, SPARCL1, SPAST, SPIDR, SPMIP2, SPOCK3, SPON1, SPSB4, SRBD1, SRRM4, SSBP2, ST6GAL1, ST6GALNAC3, STAC, STAT4, STAU2, STIM1, STIM2, STK3, STK32B, STK33, STON1-GTF2A1L, STPG2, STXBP4, STXBP5L, SUCO, SUPT3H, SV2B, SVEP1, SWT1, SYN2, SYT1, SYT16, TACR3, TAF1B, TAFA1, TANC1, TANC2, TBC1D1, TBC1D19, TBC1D32, TBCE, TBCK, TEK, TENM2, TENM3, TEX9, THOC2, THRB, THSD4, THSD7B, TMEM108, TMEM117, TMEM123, TMEM132C, TMEM132D, TMEM164, TMEM62, TMEM67, TMLHE, TNFAIP8, TNNI3K, TPST1, TRABD2B, TRAPPC2, TRAPPC3L, TRHDE, TRIM24, TRIM44, TRPC6, TSHZ2, TTBK2, TTC28, TTPA, TUSC3, TXNDC16, UBE2E2, UBR5, UGT8, ULK4, UNC5C, UNC5D, USP45, USP53, USP9Y, UST, UTRN, UVRAG, UXS1, VAV3, VEGFC, VPS13A, VPS13B, VPS37A, VPS54, WDFY2, WDPCP, WDR41, WDR70, XPR1, XXYLT1, ZBTB20, ZBTB44, ZDHHC20, ZDHHC21, ZFAT, ZFPM2, ZGRF1, ZHX3, ZNF215, ZNF227, ZNF254, ZNF343, ZNF385B, ZNF438, ZNF521, ZNF638, ZNF704, ZNF718, ZNG1A, ZNG1B, ZNG1E, ZNG1F, ZRANB3, ZUP1
Column: pinson_et_al_table_s2_ddac056.xlsx-Feuil1-Chimera_associated_gene
Caption: Click here for additional data file

Paper: PMC9396940
